Paper: PMC12182595
Source: Rummagene, which extracts columns of genes from supplementary tables. Genes are given as human symbols even where the study used another organism, and not in the table's order.

Column: TJP-603-4255.nxml-Table_1-Unnamed_0
Genes (5): LRRC8E LRRC8A LRRC8D LRRC8C LRRC8B
